Paper: PMC7006814
Source: Rummagene, which extracts columns of genes from supplementary tables. Genes are given as human symbols even where the study used another organism, and not in the table's order.

Column: Table_1.XLSX-Supplementary_Table_1-Gene
Caption: did not follow these guidelines in their original description; hence, these variants were renamed (**Supplementary Table 1**)  Variants renamed in FHLdb according the HGVS guidelines  Click here for additional data file
Genes (4): PRF1, STX11, STXBP2, UNC13D
